Paper: PMC6038008
Source: Rummagene, which extracts columns of genes from supplementary tables. Genes are given as human symbols even where the study used another organism, and not in the table's order.

Column: CEI-193-95.nxml--Gene
Caption: −40°C until used. Seventeen candidate SNPs were selected, based on reported susceptibility loci in ERAP**1**  Seventeen candidate single nucleotide polymorphisms (SNPs) in endoplasmic reticulum‐associated aminopeptidase (ERAP1/ERAP2) and runt‐related transcription factor 3 (RUNX3) as reported in Europeans and AsiansRUNX3RUNX3‐MIR4425CASTERAP1ERAP2LNPEP
Genes (5): ERAP1, CAST, ERAP2, LNPEP, RUNX3
